Source: Rummagene, which extracts columns of genes from supplementary tables. Genes are given as human symbols even where the study used another organism, and not in the table's order.

Genes (12): CARTPT, CD36, FAS, GAPDH, GTF3A, LPL, MC4R, NPY, POMC, SCD, UCP1, UCP2
Column: srep30190.nxml--Gene_name
Caption: dehydrogenase (GAPDH) in the same sample. The sequences of primers used were listed in **Table 1**  Sequences of primers for quantitative PCRObRaObRbLeptinPOMCMC4RNPYCARTPPARαPPARγPGC-1αPGC-1βUCP1UCP2ADRβ3FASACCSCD1LPLAP2CD36SREBP-1cGAPDH

Paper: PMC4957129
